Paper: PMC9582029
Gene lists read by software from the paper's tables and supplementary files (Rummagene). Names were converted to human gene symbols, whatever the organism studied; row order is not kept.

Column: 41467_2022_33906_MOESM5_ESM.xlsx-Tabelle1-Ensembl; 41467_2022_33906_MOESM5_ESM.xlsx-Tabelle1-Gene
Caption: A total of **2**  Supplementary Data 2
Genes (27): ANO4, C1QBP, CARD8, CFAP54, DERL2, DHX33, FIP1L1, GSG1L, HTT, MIS12, MKRN2, MKRN2OS, MSANTD1, NPAS3, NUP88, OTULINL, PDGFRA, PHACTR2, RABEP1, RAF1, RGS12, RPAIN, SRGAP3, THADA, TMEM143, TSEN2, ZNF114
